Paper: PMC11484184
Source: Rummagene, which extracts columns of genes from supplementary tables. Genes are given as human symbols even where the study used another organism, and not in the table's order.

Column: br-21-06-01871.nxml-Table_II-Gene_Symbol
Genes (9): BCL2 CDKN1A CYP1A2 CYP2C8 ESR1 FOS MSH2 RARB RELB
